Paper: PMC11666359
Source: Rummagene, which extracts columns of genes from supplementary tables. Genes are given as human symbols even where the study used another organism, and not in the table's order.

Column: fbioe-12-1469238.nxml-TABLE_1-Gene
Genes (6): COL1A1, COL3A1, IL6, MMP1, PIEZO1, SDHA
